Source: Rummagene, which extracts columns of genes from supplementary tables. Genes are given as human symbols even where the study used another organism, and not in the table's order.

Genes (10): CNTNAP4, DGKI, FAM133A, GABRA3, MAGEA1, MAGEA3, MAGEA6, MALRD1, MKRN3, RNF2
Column: jcav11p6140.nxml--PCG; jcav11p6140.nxml--Long_non-coding_RNA
Caption: Table **2**  Prognostic analysis of DUXAP8 and target genes for overall survival(n=370)DUXAP8Low expressionHigh expressionRNF2MAGEA1GABRA3MKRN3FAM133AMAGEA3CNTNAP4MAGEA6MALRD1DGKI

Paper: PMC7477403
